Paper: PMC6875310
Source: Rummagene, which extracts columns of genes from supplementary tables. Genes are given as human symbols even where the study used another organism, and not in the table's order.

Column: EMI2019-9101235.nxml--Biomarker
Caption: understanding of the physiopathology and possibility to design much sought after prognostication tools (see **Table 1**)  Biomarkers and their applicationsS100BGAL3CopeptinNSEUCH-L1GFAPMMP9MBPMAGTau
Genes (7): ENO2, GFAP, LGALS3, MAG, MBP, MMP9, S100B
